Gene lists read by software from the paper's tables and supplementary files (Rummagene). Names were converted to human gene symbols, whatever the organism studied; row order is not kept.

Genes (11): PIK3CA, NRAS, RET, PTEN, CTNNB1, PDGFRA, TP53, CDKN2A, ALK, BRAF, STK11
Column: jcav12p1258s2.xlsx-Table_S2-Unnamed_1; jcav12p1258s2.xlsx-Table_S7-Unnamed_1
Caption: Supplementary tables  Click here for additional data file

Genes (5): CDKN2A, STK11, ALK, PDGFRA, TP53
Column: jcav12p1258s2.xlsx-Table_S6-Unnamed_1
Caption: Supplementary tables  Click here for additional data file

Paper: PMC7797658
